Source: Rummagene, which extracts columns of genes from supplementary tables. Genes are given as human symbols even where the study used another organism, and not in the table's order.

Genes (9): BSG, BTG1, FBXW7, GAPDH, HSP90B1, HSPA5, MMP9, TOP1, TOP2A
Column: oncotarget-06-19685.nxml--Names
Caption: and random primers (Takara). Oligonucleotide primers for PCR were designed and shown in Table **4**  Primer sequences selected for real-time RT-PCRBTG1CyclinD1cdc2P21BaxmToRMMP9SlugCD147GRP78GRP94FBXW7TOP1TOP2GST-πGAPDH

Paper: PMC4637314
